Paper: PMC9241446 (part 26 of 50)
Source: Rummagene, which extracts columns of genes from supplementary tables. Genes are given as human symbols even where the study used another organism, and not in the table's order.

Column: DataSheet_1.xlsx-Supplementary_file_1-Unnamed_68
Caption: R-packages limma (28) and clusterProfiler (29) respectively. The gene set libraries for GSEA ( **Supplementary File 1**)  Gene set library for GSEA  Click here for additional data file
Genes (715): NFATC3, ABL1, PHLPP1, RPL34, CD28, FGFR3, SUMO1, DLG3, NFKB1, ALKBH8, CDC42EP2, CAMSAP3, PFKP, MED13, PSME1, GOSR1, ARFGEF1, ARK2C, PIP5K1C, OR2A14, EPS8, MRPL33, RNF213, PLCB1, TM7SF3, RBSN, RRAS2, H2BC14, OTUD6A, DHX8, HTR2C, NR2E3, TLR9, MPV17L, PHB1, RPS15, VAV1, MT-CO3, OR4A15, CAV3, A4GALT, GIPC1, ENC1, POLR2J, MED23, TYR, PIP5K1A, HBB, IGLL5, SLC2A2, SET, PRPF40A, MAP6, TCF3, PANX3, NKX3-1, BRAF, OSBP, WNT6, RAC3, PSMB8, TCERG1, NFATC1, PSMB6, HPN, CDH20, MOAP1, CDC14B, SMO, LDLRAD4, CACNG4, TRIB2, PTPN11, OS9, GLI2, GABRA1, ITGAV, INTS13, XIAP, ABL2, PRKDC, CSTF2T, DPYD, CACNG8, MMP15, MCM10, TAOK2, ZNF609, CRB3, PPP2R5C, HLCS, THOC5, CST4, HMGCR, TOX3, ANAPC10, ARHGEF10, LYPD4, PIK3C2A, PDGFC, FOXL1, POLDIP3, ARF1, PIGN, SMAD6, GFI1, NDUFA6, LYN, ZC3H12A, MMP10, PSME2, CAP2, UNC119B, AASDH, SERPINB10, TYK2, PALM2AKAP2, EBP, GNL3, MCM5, MED25, ID1, MYO1C, C2CD2L, FGF4, TGFBR1, APOM, CCL5, ID2, HLA-DRB4, RYR1, CTSS, SPHK1, CALCB, CD19, YWHAE, IL4I1, NUP62CL, TRPM4, LRRC3C, BIRC6, SLC6A3, LAT, SGK2, IMPACT, SLC27A4, ARFGAP2, MYOC, CUL3, KDM5A, EPHA10, HEATR5B, HACD1, RB1CC1, ABR, LYL1, ATP5PB, PSMB4, GSKIP, STAT5A, SDC3, KCNN3, UGT1A9, HAP1, RPS23, B4GALT1, SIRT2, FBXL7, GPX7, LLGL1, SFTPD, PLA2G10, FABP2, IL5RA, FBXO9, ATP6V0E1, SLC22A5, DCUN1D3, CXCL9, GRM1, FNTB, NFAM1, MYBPC1, HTR1B, MAPK8, ACAA2, H2AJ, SULT1A4, WNT9B, EPHB6, SLC38A9, NPPB, ITGB2, RPS16, PSME3, GALNT4, DDB1, PIK3CA, CEP57, TP53BP2, WASL, TLR3, GOLGA7, ASH2L, LPAR1, GRIA4, ITGA4, PDK2, MRPL43, SOX2, LRRC4C, RLN2, PLCB2, NRTN, PIK3R1, DYNC1H1, CSF1R, C5, HNMT, SIRT6, MRPS28, COX7B, F11R, TP63, NOG, COL11A2, CTR9, RRP8, INTU, PPP2R5A, PIK3CD, C3, DHX29, IL16, HNF4A, UBE2G1, ACE2, KIF15, FLT1, JAK1, RAD9B, ELFN1, ELP2, IL15, TAOK1, MAPK1, ABCE1, ATP2B4, LSM1, TLR4, CDC6, CCDC22, HMOX1, TLR6, CDH24, ARRB1, RFWD3, NLRP2B, PSMA8, DNM2, AKT1S1, TBK1, ANGPT1, ANO7, RPS25, CAMK2G, CRIPTO, FMR1, NR3C1, HTR2B, OFD1, CSTF2, USE1, GATA1, SLU7, ZEB2, CFH, SOX9, CDK5RAP3, ACE, TNFRSF4, MAGOHB, DEPDC5, MAP3K10, TRIO, MAP2K7, SPARC, INS, FXYD2, JUP, SLC35D2, JUN, HRC, KMT2A, RMI1, BMP5, NDUFA2, APOA2, DHX15, MYBL1, CDK5RAP1, LAMA3, SLC22A2, SIRT4, PRKAG2, FPGT-TNNI3K, GNG11, GATA2, SCPEP1, FAM89B, CTBP2, PRKD2, GNB4, PROS1, ABTB1, MAPT, BAK1, H2BC9, AGO2, GCH1, FUT5, PLA2G5, RPL3, GATA3, PRKCQ, DRD3, ADAR, RPLP1, PSMA4, SOCS3, PPP3CB, POLD3, FGF9, NUB1, DYRK2, KAT7, TAB2, UBB, CLTC, SMC5, SOX17, IFNG, UGDH, IPO9, CDC7, HCLS1, CLCF1, EIF4EBP1, LYAR, PFDN2, MEP1B, RAB41, TLR2, FADD, PELI1, SLC26A8, PPP3R2, TAF4B, PTH, FAM110C, CD44, CLCN4, DIXDC1, FGF19, FN1, SORBS3, LARP1, FASTKD3, OTUD6B, IDE, TTN, PMEPA1, ANAPC16, WDR33, EPB41L3, MAPK3, PPP1R9B, RPH3A, HOXB7, DUSP9, FICD, AIFM2, ANXA3, ICOS, IL6R, SPDYE2B, PTK2B, CPLX2, NFATC2IP, GRIN2B, SMPD1, IL20, MYD88, CALCR, LIMS1, CD40, MAP1S, TNFSF12, ADGRG3, LPAR4, B3GALT2, ATG7, RPL39, NFKBIL1, ALX1, ZNF473, NME3, FYN, PTPRE, CLIC4, CYP26B1, PRKACB, PLA2G6, LPAR5, RDX, COL4A4, CYP2E1, IRAG1, MRPS35, LIPT2, JAK3, SHH, DUSP5, CCNE2, BTN3A3, RPS28, ALKBH4, CNMD, GSTP1, EIF4G2, GALR3, RIPK1, RPS21, PRKD1, ELK1, MAPRE3, ANKRD17, GOLGA2, KLF17, SIRT1, PHF23, CCL4, SNRNP70, MGST1, ATP6V1C2, BAG5, ZNF35, RCC2, PDGFA, FFAR4, SSPN, F2, BPNT2, IL1A, SSX2IP, BLK, FGFR2, RNF166, TG, BLOC1S6, LGALS3, CCR1, PSMB3, SKP1, NPC1, POLR2G, EIF4G1, ABCC4, ITGB3, GABRG2, CRHR1, LDHA, CRB2, TRDN, TAB1, PGM2, PLEK, SRI, CEP192, RPL6, RASSF5, TUBG2, RAP1B, CASP6, CLDN4, OR56A1, RIPPLY2, GTF2H2, SPRY1, CCNB1, PID1, EIF4A3, PPM1F, RAP2C, RIMS1, SP1, NTNG1, CD58, MBL2, SOX4, TRPA1, PIK3CB, CASP10, TOM1L1, PSMA1, GRIN2A, CST11, IL12B, RPL31, SCARF1, GNG12, ANKRD2, ACTC1, DMRTA2, FUS, DCSTAMP, CTNNB1, PIGB, G6PC3, RHOA, TNFRSF1B, CPM, GYPA, BMP8A, STC1, OR2B8, RARB, KLK2, POM121C, DTL, NCOA1, KAT5, PAX2, HTRA4, EDRF1, KIFAP3, BAZ2B, SOX6, MAPK9, GNG10, BBS5, ACADS, MAP2K6, TNFRSF13B, CD247, ANXA1, SBNO2, FGF2, IL6, POLR2C, PHB2, SLC22A1, IGF1R, RPLP2, RHOG, LGR5, LRRC4, PJVK, HK2, TLR10, SIPA1L1, NCOA3, DDB2, PXN, OAS2, NSF, FRMD6, IL18, TMPRSS6, PPP1R1A, PRKACA, CHMP2A, ARHGAP22, CFHR5, MVK, PARP10, MMP14, EDC4, PIK3C3, RPS18, ZDHHC6, ELF1, USP9X, CCDC125, CDK2, AP3B1, VCP, SERP2, DACT1, BEX3, IL7, RPL30, PHOX2B, CHN1, PRKAR2B, ABCD4, ALOX15, CLN6, CCL3, GDF6, ANAPC15, AGO3, RAP2A, TSPYL5, HIF1A, CTSL, EDN3, ARL2, RNF138, WNT9A, TXN, PHKG1, AFDN, LGALS9, SYT9, CAMK1, JMY, ARSD, HTRA2, PTPN13, H2BC26, RGS6, QSOX1, KCNK5, SEMA5A, POLH, CDKN1A, TTF1, PIN1, PDE6A, RAC1, HHEX, PTPRC, FER, BIN1, PTP4A2, EIF2AK3, ENPP1, FGF8, MUC12, CX3CL1, APPL1, SGK1, E2F3, CSRP3, BTG2, FOXC2, STK11, GATA6, NME4, ZNF622, RARG, VANGL2, WIPI1, H3C1, FGF10, BIRC3, HYAL2, HSP90AA1, CRYZ, DRD4, ACTR1B, STK25, SOD1, IGFBP4, TBC1D3F, MET, EIF3E, TNFRSF11A, SH3RF1, GDF2, DFFA, BRINP2, B4GALT7, RNPS1, MYLK4, SUN5, CDKN2D, HOXD3, LRPAP1, SYAP1, MDM2, PELI3, NCOA2, XBP1, IKBKG, HSPA8, RHO, KCNK4, LIPE, FPR2, ICAM3, CAMP, CUL1, PSMB7, APOH, BAP1, NUP58, MDH2, INPP5D, RET, IL3, KIF2C, GHRHR, RAMP2, PSMB5, TRIR, CUL9, PLAAT3, PHPT1, NOTCH3, GNG13, DCTN1, NUP50, PLD2

Column: DataSheet_1.xlsx-Supplementary_file_1-Unnamed_69
Caption: R-packages limma (28) and clusterProfiler (29) respectively. The gene set libraries for GSEA ( **Supplementary File 1**)  Gene set library for GSEA  Click here for additional data file
Genes (706): CD3E, TRIB3, TMSB15B, CDH26, IDE, ABL1, ZNF138, CHUK, VPS26B, FOXD1, USP28, ME1, IFNGR1, BCKDHB, CLDN16, TWIST1, TOMM40L, RPL4, LYPD5, TTYH1, TEX101, CAB39L, GLO1, CSNK1A1, H3C1, F11R, PSMB1, MAVS, BTG2, PDGFD, CCL3, PDE3A, FSCN1, PTEN, RAC1, SDC4, ANPEP, ZEB2, CYCS, USH1C, CCL5, FFAR2, NFATC2, PSMB4, PDE2A, SERPINB12, RIPPLY1, AVP, ACTC1, IGLL1, POLR2H, LIMA1, RPL34, MAP3K11, ATP6V1B2, TF, KIF20B, SRPK2, IFT122, RND2, RBM8A, IL2, GRIA3, LYN, PIK3R5, KMT2A, EPS8L1, WDR1, NKX3-1, GPHA2, SSTR5, RPTOR, PDK3, CTR9, BTBD3, ITGA1, CEP135, RPL3, MTSS1, RNF139, ACSM2A, MEGF10, HSPB1, POP7, OR4D1, RASAL2, PGK1, SHROOM2, SLC4A4, MYLK, TCF4, GABARAP, MED26, NOTCH1, DMD, IPO13, RYR3, TRIM32, CFHR1, SH3RF2, ATXN7, PRKACA, BCL3, SETD9, CDC7, RAB5A, DUSP7, TRIM71, NPPA, RPS21, RORC, HPCA, STK24, CEACAM5, ATP6V0A2, FKBP1B, KRT17, PABPC3, PRDX3, FGFR4, RSL24D1, PSME3, GIPR, RRAS, VAV2, PRKDC, MT-CO2, XDH, PAX7, IL1B, BUD13, SLA2, PKD1L3, NRARP, ALK, FZD3, GLIPR2, BIRC3, MEFV, TPR, INPP5A, RAB44, OR56A5, SAMSN1, SEC31A, SYT8, DLGAP5, SOS2, SYDE2, CLDN11, FUT7, CCDC28B, ARV1, BCL2, SLBP, CSTF2, GNPTG, ZEB1, FUCA2, RPS27A, B3GALT1, PPARD, CCL11, MAD1L1, CLCN3, DUSP9, RORA, MRPS25, ERCC4, ARHGAP23, LILRB2, SFTPA2, ATR, UBQLN2, EHHADH, TSGA13, TMEM88, DVL1, SLC25A17, ARPC2, MDM4, CCNE1, RPA1, TIPARP, HMOX1, RPS6KA1, TXNRD2, CALR, GAPDH, ICAM2, CARD18, BRINP2, MRPL34, BRIP1, CENPF, CDKN2A, SLC6A20, ROS1, RAC2, ATG5, OR2A4, ADIPOQ, HHEX, CTNNB1, SRP14, BMX, DRD4, BLOC1S1, EIF4G1, FLT1, LGALS9, FBN2, SLC2A4, INPP5K, RPS18, LARGE1, SNW1, TNFSF11, LPAR1, PLCB3, CBS, ANAPC10, BBS4, GNGT1, VCP, TENM3, GPR20, INTS13, CSTF1, GRIA4, CCKBR, CAPZB, MRPL18, LDHB, CCNQ, ELK1, UBB, NUB1, LCE2B, C3, JUP, PBX2, CPLX4, DAAM1, LDLRAP1, RPS15, KLK2, CLIP3, TLR3, GDF5, PABPC1L, MIPEP, TP53BP1, TRMT112, MRPL40, CUL7, GHRHR, DCP2, RHOA, ITPKA, SLC2A1, PPP1R12A, OR13F1, PDGFB, ANXA4, TMEM165, ACSM6, TMEM33, MAPK8, PLD1, BCL2L1, ANO8, TMEM101, PPP2R5B, ARRDC1, RNF138, AP3S1, PPP6C, HTRA3, FGF10, TRPM4, PSME2, LIPC, IL32, ACTG1, DDR2, NPEPPS, FDXR, CCL13, RASGRP1, CHMP5, FPR1, TET1, PDE1B, POLR2K, IKBKG, SPRED1, TLR4, ATG4C, PLCG1, FAF1, CD40, CSNK1G3, TNFRSF1A, PYM1, THBS1, PRKACB, ANAPC16, OTUD6B, CSRNP2, SHANK1, PSMA5, LPAR5, CALCRL, DCUN1D1, TUBG1, KLK1, MAP3K12, FAM162A, GABRR3, PSMB8, TRIM62, ACHE, NRP1, WDR33, IL20RB, SOX4, VAV1, ATP6V1D, CCL4L1, WNT11, KCNK6, CTBP1, EGLN2, ISCA2, CRB2, ALDH1A2, CCNB1, TAB1, DEAF1, GBA1, PEA15, HTRA4, DRD5, C1QBP, EIF2AK3, CEACAM1, FMR1, PGM1, SMAD6, DUSP6, SKIC2, LTBR, PLA2G6, PRPF18, MAP4K4, BMP4, POLR2D, CASZ1, KIF3B, KAT2B, SMURF2, TMIGD3, MAP2K6, CST3, STING1, SCN1B, PGR, TADA2A, RCC2, DDX5, PSMB6, PCBP2, TRIM8, RHOB, MEN1, WASL, MAPK3, HPRT1, TBC1D3F, GNG10, CDK1, FGFR2, RASGRF1, NOA1, RFC4, TRAPPC1, ADNP2, RLIM, NDUFS3, JUN, LDHA, TLR8, IL1A, PAXIP1, RPS17, COPZ2, TP63, SIRT2, GSKIP, SMAD9, BPIFB2, RPL31, PCSK4, MYBPHL, CUL1, COX6C, HPX, RAPGEF2, PDE10A, SIRT1, ZWINT, RECQL5, PRR16, AGO1, TMIGD2, KLK6, DRD2, EFEMP1, IL10RA, CCL19, ENO1, SOCS1, MAPK1, AP2M1, USP18, PAFAH1B1, RPGR, ECI2, BST1, VEGFD, UBE2J1, CDKN1B, CDK5RAP3, NDUFA5, TBC1D3G, CD36, IKBKE, HYAL2, SIAH2, RPS10, MT-CO3, ITGB1, RIMS2, IL12A, CLTB, PRF1, MAP4K5, CREB5, PTPRF, CRLF3, SHMT1, CAV1, RPS23, MAGOHB, ZDHHC7, CTSL, NCOA3, CFTR, ANAPC11, TNFAIP3, GALNT3, AGER, POLD4, MTPAP, TNFSF12, OR13H1, HEATR5A, RARA, ATCAY, HSP90AB1, BAZ2A, CAMK2N1, LY96, CAMK2D, PLA2G1B, IGF1R, CCL18, NUP62, CECR2, UST, PRDX6, LIMK1, SYDE1, EZR, ANP32A, ANXA1, INTS8, CCR9, WDR5B, GHRL, ALKBH7, MACF1, DCUN1D5, ATP5PF, PDE3B, ATP5F1C, HSPG2, HHIP, PER1, GOLGB1, KRIT1, HRAS, METTL3, RPLP1, SLC22A4, OR4C6, LEFTY2, PRR5L, TNFRSF11A, BRAF, FGFR1, RAB33A, TMEM150A, CDK7, PKD2, MGST2, IKBKB, JAK2, CD59, PLPP3, BNIP3, EPHB2, SESN2, NKX3-2, UGDH, SMC1B, JOSD2, RIPK2, PLAT, SENP2, SKP1, FAM20A, BTK, FGF2, F13A1, DMP1, APOD, SPIB, PSMA8, HGS, ARHGAP21, SCP2, VTN, TBK1, SMAP2, IL7, PCDH15, PSEN1, MC3R, ASGR2, EMP3, UMPS, HOXD3, RBM4, CACNG2, BMP8B, ATP2B3, TFDP2, CYP7B1, ALKBH1, GNG12, ARHGAP31, EDN1, SLC17A6, DHX16, MME, MEF2C, GJA4, NRCAM, IRS2, GPAT2, MLYCD, CRIPTO, RPS19, PANX1, WRN, CACNG5, E2F4, PTPRK, CCN6, HSP90AA1, AP2A2, MRPL17, FASTK, NDUFA1, DPYS, TGFBR1, SP1, PIK3CB, HSPA5, MGAT5, PTPN18, APOE, PSME4, SRC, H2BC13, TNFRSF12A, SERPINE2, EDF1, ZNF23, ELN, HLA-DRB3, SMC4, CX3CL1, SLC26A5, AP4M1, DEDD, CEP78, POM121, LIF, PPP3R1, PIK3R1, TCEA1, PTPRC, ANXA3, KCNJ9, EP300, SEC22B, NUP54, POLR2E, ATP6V1F, DOCK7, PNLIPRP2, TRIAP1, TRIM65, TEX264, SPTBN1, ATF4, LY75, SGK1, CAMK2B, PRKD1, RORB, ANAPC13, FOXC1, PIK3CA, PSMB7, THOC7, RAB7A, FXN, CRIP1, NFKBIE, ERCC6L2, MDM2, DOC2B, HTR7, NR1D1, ZC3H12A, RPS25, COL4A5, EGLN3, HSPA2, KRT83, AMPD2, RGS2, FURIN, PMAIP1, FGF9, GABRA6, SPAAR, ATF5, ARHGAP17, FGF5, DLG3, ATG7, HIF1A, ATM, MAGED1, BMF, FMOD, TMEM131L, SORBS2, LRRK2, CTTNBP2NL, SULT1A3, VANGL1, MAPRE1, PNPT1, CARD14, NLRP12, IFNB1, LRRC3C, HSD17B14, PIK3C3, ADGRG3, NCOR2, TRAF6, GTF2H1, TAX1BP1, IL17D, IL6, TYRO3, LRRCC1, GNL2, PSME1, NDUFB5, CBL, CITED2, WIPI2, NODAL, LELP1, HYAL1, PSMB5, LAMA2, RPN1

Column: DataSheet_1.xlsx-Supplementary_file_1-Unnamed_70
Caption: R-packages limma (28) and clusterProfiler (29) respectively. The gene set libraries for GSEA ( **Supplementary File 1**)  Gene set library for GSEA  Click here for additional data file
Genes (707): MRPL18, BAG3, CD14, CTBP2, PID1, CREB5, ABL1, RPS18, AP2M1, JAK3, RPL10A, GCC2, SESN3, IL1B, SEC31A, DNMT1, ADAM10, MMP14, ERCC5, DDX3X, POM121, GALR2, MAN1C1, RIPK4, PSMB2, MAPT, CST9L, TPRN, MGST3, CRYAB, NUP58, SDCCAG8, EPB41L3, MRPL42, PPP3CC, MT-CO1, NDUFB4, JUN, PINX1, GABRR2, H3C8, NLK, TH, TXNL1, LIMS1, BBS9, HDAC3, ARHGEF17, KAT2A, BLM, RAP1A, KCNK7, EBP, ARHGAP21, RARA, BMP2, TMCO1, MRPL41, DAZ4, PPP5C, PAX8, ATG5, POLR2D, KIFBP, NPAT, MSTN, SEL1L, TAF10, ADGRD1, CITED2, CCL3, PAFAH1B1, ABCB11, BCL10, SMAD9, ERO1B, IL1A, MLLT10, MYOC, SLC45A3, GYPC, H3C1, ITPR3, ITGB7, LPL, SLC2A3, CYB5R4, SLU7, CD8B, INS-IGF2, RPL4, OR56A4, RHD, MAP3K11, INPP5D, PLAT, ATP13A2, RHOBTB3, OGN, RAC2, JOSD2, MYBPC2, DYNC2I2, NUP62, ZC4H2, PSME4, APOH, RPL30, ANO5, TGM3, ADGRG3, COQ8A, KCNK5, PSMB5, KSR2, CLTC, GPR37, JUP, SYDE2, CUL1, RTKN2, BRCA1, IGHMBP2, GSTO1, TAOK1, OR5F1, SLC22A3, DQX1, NFKBIE, PRKACG, DUSP3, FGF6, WNT9A, SMURF1, FFAR3, COX10, ABHD2, C6, PAPOLA, ITGAV, HSPH1, ITPKB, MAIP1, SFTPD, ASNS, LEPR, EPRS1, NDUFS4, WASHC4, CCT4, ARF6, NMI, SYT7, CASP3, IL17C, ANKH, UBQLN2, RPS6KB2, SEC31B, PSME1, ZC3H12A, FCRL3, NXT1, CALCR, SLC47A1, COPA, COXFA4, TXNIP, TRAPPC2, VAV2, MARK2, GTF2H3, LTK, PTGIS, TAF7, ATP6V1C1, CCL19, CSRNP3, CAPZB, PLB1, CFHR2, CORIN, CLN5, PSMA2, PTK2B, CLDN11, POLR2E, GH1, SGK3, PLCB1, GJA1, PABPC4, DYNLL2, KREMEN2, CTIF, NCOA1, TRIB1, UBQLN1, GRM6, CAMSAP3, TTBK1, RNPS1, GNB1, CRK, UXS1, CLTA, AXIN2, TREX1, RPS6KA1, IER2, ZNF385A, PHB2, IFNGR2, DSTYK, RASGRP1, PSME3, INS, PCSK1, POLR2L, PIK3CD, TYK2, EPHB1, NPFFR1, TLR2, PDK2, GNG13, PIP5K1A, AP1M1, NPAP1, HECW2, CPAP, BID, MEFV, SLC6A4, GRK1, FLOT1, HLA-DRB1, BCL9L, MAGOHB, FOXL1, MDH2, NME1, NR1H3, EPM2AIP1, EZH2, DOCK7, SIRT1, HYAL1, ATF7, PTH, KIF14, NKX3-1, BAK1, VIL1, HTR4, TPR, DDR2, UBE2V1, TFRC, CBL, PPIP5K1, PIK3CB, PKD1, CALR, PDHA2, SUDS3, SYNCRIP, EXOC4, DHX16, ACVRL1, ADAM17, CSHL1, RPL38, P2RX4, TNFRSF11A, CFHR1, MRPS33, DMBT1, GRIK1, BMF, ACIN1, RPS6KA3, ANAPC11, SEMA6B, OR4C5, CSF1R, TRIB3, PDE1A, CDC14A, IGF1R, GEMIN5, PATJ, FPR2, GLP1R, BCAR1, INPP5F, NFKBIA, PDGFA, RASAL1, GABRA5, HSPBP1, KCNJ5, PHOX2B, RAP2A, RAP2C, MECOM, GALNT2, EPC1, IL2RA, JAK2, SPRY2, NPTN, NLRP11, FBXO25, STAT5A, RIPK2, TP63, CCL20, MUC20, ARFGAP3, USH1C, IQGAP1, MEPE, SEC22B, BIRC3, MMP15, DAAM1, BECN1, TWIST1, EPS15L1, TRIM32, IL18, SCARF1, PTK2, CCDC91, CDH22, ATF5, SHANK3, MYOT, IL4, NRDE2, MALSU1, CCR8, BBS2, WDR36, TWIST2, RET, THY1, PARP1, ADAM12, PPP2R5E, PRKAR2B, DIXDC1, NRCAM, DOC2A, ITGB2, FUCA2, RAC1, CEACAM6, IL6, SINHCAF, ACSM2B, PRKD2, IKBKB, STK25, PLAU, SPI1, LILRB1, TNFAIP3, FNTA, KCNIP4, ICAM1, KLHL12, ARPIN, EIF2AK2, RECQL4, APOA5, ART4, CCL2, SOX7, PPP3R1, CCL17, RNF216, CENPF, CST2, NOXO1, GATA6, RORC, KAT5, MTX2, UBB, LIMK1, PIK3R3, BRCA2, ZRSR2, LRRC3, NTM, NOL11, GOLGA2, EPS8, MYL6B, GIPR, IFT54, IRF1, DENND1C, UBE2J2, KAT2B, NCKAP1, FLT3, CUL7, CD63, SOS1, BRSK1, MGLL, CTC1, FOSL1, ICAM2, PPP3R2, NCR1, CORO1C, PDS5B, NLGN1, ZNF136, FGFR2, SPARC, MAPK3, MAVS, PIGA, ABCB9, EME1, EIF5B, SP1, TBC1D3G, CROT, RASGRP3, MEF2C, GRIN2A, SPTBN2, TNFAIP8, TJP1, MLYCD, APOE, HMOX1, ACAA2, CDKN1B, WDR37, PIK3CA, WDR24, SETX, RHOD, C1QTNF3, CARD16, SOS2, IRF2, NEU3, FBP1, FIP1L1, PCSK9, LYN, MEF2A, EP300, MAPKAP1, GATA3, TNFRSF1A, CCDC77, MAGED2, SNW1, SLC25A4, CYCS, LGALS1, RAC3, RPS6KA2, HPN, NME4, RAB7B, PTPN22, GATA4, SLBP, DDX6, HRAS, RIPPLY3, TMEM225, SLC24A4, PNLIPRP1, ATAD2, DHCR24, ADGRB1, IL20RA, NDUFC2, TTN, PIN1, KIT, SCARB1, PLCG1, BAG6, GABBR1, MAP2K7, NOTCH3, UBE2V2, ABCC2, XCL1, GDF7, ANKRD1, FLG, ZDHHC22, THBS1, PRDX3, PTTG1IP, WAS, NUMA1, OSGIN2, PDSS2, PSMB8, VEGFA, SLC30A10, NTRK2, BCL2, PRKACA, ISCA1, PSMA8, ELOC, SOX4, BTF3, HTRA2, CCL26, HAP1, ANLN, PIP5K1B, TWF2, GSTT1, CAMK2G, RPA4, RPL3, TTR, RAB43, NRARP, TCF7, SH3D19, NUP50, NEDD4L, BLOC1S2, NFATC1, CCNG1, MKNK1, WDR46, RPLP1, NCK1, SMC1A, GRB2, UGT1A3, POM121C, GDF9, SEC16B, CHRD, HCST, TRIM5, RPS20, GABARAP, MIXL1, SOX2, TRIM28, GRB7, CDK5RAP3, GAS6, CAPN1, MED18, HTRA3, WRN, LPAR1, RMI2, PIGH, IFIH1, CAV1, PRKAG2, PDGFD, CENPA, SLC8A1, MRPS26, STC1, EFEMP1, SRC, ADAMTS9, HSD11B1, PCK2, HYCC1, HEATR5B, CDKN1A, ATP2B2, DLG4, PSMB1, FMR1, RPS19, TIRAP, PIK3R1, NPC1, SMC5, PLCG2, ATF4, INHA, MAPK1, ITGA2, SLC4A5, PRKACB, CLDN10, SLC22A5, CAMSAP1, TRIM22, PPT1, TEAD4, PSEN1, MED12, IFI27L1, POLR2F, PSMB7, DOC2B, ITGB5, GORASP2, FGF10, RPS24, ID2, BHLHE40, ITFG2, GATA1, KDM4A, CEP78, RAPGEF1, IL12B, DEPTOR, NBDY, RIOK3, AZU1, TSPAN1, PDE2A, FCGR1A, CLCN2, SLC22A9, SRGN, ACOX2, GABRA6, AK5, SNX3, COL6A3, CD19, FOXM1, POLR2I, APC2, TBC1D3D, CEACAM1, DUSP7, B3GALT2, THEM4, SLC39A12, EDN3, DSCAML1, PSEN2, SLC17A7, JOSD1, NFAM1, FASLG, UBC, DYNLL1, NPY, TAOK3, CACNG2, ZRANB1, ELOVL6, ATG4B, ANXA1, RAB6B, MEN1, LAMC1, SEH1L, HMGCR, SOD2, CDKN2B, RIMS3, ADIPOQ, SOX3, GRPEL1, PTGS2, APH1B, PSMB6, SIX4, MAPK9, IMMP2L, PAWR, LAT, NUF2, EPS8L2, COX7A2L, UBA52, SLC27A6, CDK1, BCL2L1, LRRK2, ARIH1, SFR1, USH1G, TRADD, TNNI3, MAP2K6, PDGFB, OR14J1, DHX15, DVL1, FAIM2, TXNDC8

Column: DataSheet_1.xlsx-Supplementary_file_1-Unnamed_71
Caption: R-packages limma (28) and clusterProfiler (29) respectively. The gene set libraries for GSEA ( **Supplementary File 1**)  Gene set library for GSEA  Click here for additional data file
Genes (685): IL26, MMP17, CDK5R1, CRLF2, TSG101, CCL11, RASGRP2, KAT2B, CACNG7, ZNF598, MALT1, GREM2, RPS17, SOS1, REG3G, SOST, PTPRC, PSEN2, IL13, GRK4, CACNG3, SOCS2, MRPS27, CUL3, PPP2R5D, TUBGCP2, CYC1, PSMB3, DYNC1H1, BAP1, TAF6, PIP5K1A, CST1, IRS4, NDE1, JADE1, FAM110C, PIK3R2, TRIB1, VPS37A, VPS26B, TYK2, POLR2J, DYNLL1, EZH2, MIOS, MAP1S, PDS5A, ROS1, ATP2A1, RPS19, TNFRSF21, PKMYT1, FMR1, ELP3, CBFB, OR8U9, KCNJ9, KAT7, INS-IGF2, DMAC1, BMP1, ZBTB4, TDG, TIMP1, TBC1D3D, IL12B, FGF19, AXIN1, FCGR2B, BRAP, ENDOD1, INPP5B, ATF4, FBXO7, ATR, HECW2, CDK2, ANO6, CTSG, EIF3D, ATP2B1, PSMB2, MAPK3, CEACAM1, ITPR1, SRPRA, THOC1, IFNG, UHRF2, IFNB1, ATP5MC3, PRR5-ARHGAP8, LCP2, SIRT1, EZR, EIF2AK4, NUP58, FGF7, MYBPC3, NLGN2, ANXA5, BAZ2B, SYDE1, NPY5R, NUP42, PCBP1, PIN1, SLC35D3, IMPACT, AMPH, CSNK2A1, DLG4, NTRK3, CCL5, PRPF19, HYAL2, ADCYAP1R1, WNT9A, CTBP1, CASP1, RPS6KA5, RAB4A, ZNF26, NPY, FASLG, CGA, GRM4, ZDHHC8, DNLZ, APPL1, RSF1, MGST1, HMGCR, MYO9B, RPL30, CD24, PRKAR2A, MAPK8, SEMA3A, LEFTY1, RAB8A, PRDX5, TCIRG1, TRPA1, MAPKBP1, LYPD1, AP1G1, APOE, ASIC5, AVP, CCL2, PDGFD, POLA1, SH3GL2, IGF1R, SOX4, IL10, LGALS3BP, TWF2, OR52A1, AVL9, BST2, WASL, PRKAG1, CRYAB, CRLF3, NFATC1, H2AB1, PLPP3, FLT4, KCNC1, ICE1, PRKD2, ZNF451, TIPE3, LHB, PLA2G1B, LARP1, POLR1H, PRKACG, NEU4, HYAL1, VAV3, CBL, NDUFC2, LRRK2, STAT1, PSMF1, PTPN11, PIK3CA, NR1H4, CEBPA, MDH2, RYR2, LAMTOR5, AP1M1, MAX, PTGER1, DIABLO, FFAR2, PRDX3, ST13, ABL2, CLCN1, H3C2, BCL2, KAT5, RTN4RL1, RHOB, PI4KA, GP5, POGZ, RNF135, TNFSF10, SLC8A2, IL17B, PSMA3, POM121L12, ITK, CPQ, TNFRSF4, ANXA2, TP73, GNG12, NKX3-1, TGFBR1, RNF146, KCNK6, PMAIP1, CSNK1A1, PACSIN2, TNNT2, PSME2, ALDOC, GNG13, CDKN2C, SALL1, PI4KB, UBA5, SETDB1, GP1BB, MARK2, PPP1R2, COL17A1, TDO2, DUSP8, IKBKE, ARHGEF6, HLA-DQB1, LDHA, CHTF18, GNB3, OVCA2, SOX8, MRPS23, RORA, ECM2, PGAM1, LAMA5, NCBP2, COX7C, DCUN1D2, SRSF11, LY96, CCT3, AKT1S1, TRPM4, SCARF2, UCN3, CD200, MYOG, CNGB1, COX6B1, CEP192, SPDYA, ACACB, OR4A16, FLT3, RNF217, IL12A, KCNN2, AGPAT3, TRPM1, PSMB5, GRB2, ABHD2, GPNMB, RBM14, PTPN23, SIX4, NIPBL, ANAPC11, SLC30A10, COPZ1, PTPRJ, STMN1, CHUK, GPHN, ZNF365, SLU7, ADIPOR1, CDH24, SMURF1, JUN, HMOX1, RPL4, INTS7, ELK1, PDK3, ZNF257, ENPP2, ITGB1BP1, GAST, GPR15, VPS35, TBK1, TXNRD1, TPO, DENND1B, CYP11B2, CALY, FCER1G, CCL19, NFKBIA, IRF9, AURKAIP1, DHRS3, OAS3, THBS1, PSMB8, ITPR2, NRARP, UBE2J2, ATP2B4, MRPL12, MAPK1, ABCB4, AMPD3, CD276, SETX, HESX1, CRYZ, PDGFB, IRAG2, RGS1, PTGER4, GORASP1, RNF139, PSMB6, SAMHD1, AGO2, SERINC3, MCM6, VLDLR, LAMB1, VAMP3, COQ8A, RAP1A, CHRD, ABCC1, ARHGEF5, SRD5A1, PLCG2, VAMP7, TNFAIP3, ALPL, GSTP1, ALX1, MFSD2A, FABP1, KIT, CRB2, GABRA4, EPHB6, CSTF2, POLR2E, ATP6V0A4, CFHR2, APOB, ANP32B, APOA1, SEC63, PRKAG3, GPM6A, SLC6A20, ATP5IF1, TRIM6, CHMP1A, POLK, SIRT2, EIF2AK3, PLCG1, RAC2, CFAP263, GEMIN6, FXR2, FTL, NDUFA13, PIK3CB, GMNN, GOLGA2, PRSS21, RPL32, SFN, JAK1, APH1A, BTG3, PLAT, PLEKHF1, TESC, ATG4B, MRPL18, GTF2H4, RPL9, FBXO4, DHX9, RET, SLC8A1, PPARA, POLR2D, PDE2A, ARFGEF2, CCL24, ARIH1, CD3G, CAV1, NCK2, DDR2, OBSCN, DCC, MED25, CFAP54, NFAM1, RBSN, MMS19, SERPINH1, LRRC7, GHRHR, MRPL43, MDM2, PHB1, BCL3, MKNK2, FGF1, EBI3, TNFRSF1B, CDC6, RAB33B, ERBIN, MT-CO3, FERMT3, SRC, BHLHE40, ARL1, POLDIP3, IL1B, SERPINB13, CCL4, RGS6, FOXC1, FGF10, PTPRK, TADA2B, MED14, TBC1D3E, CCL25, PTDSS2, RAB6C, ADM, ARL2, LTBP2, CCR7, SLC25A29, CDC45, NR1H2, RNF213, NSDHL, KREMEN1, HNMT, IL18, PPP2CA, ENPP1, TBXAS1, SMAD7, DDX19A, TMIGD2, MYLK, BMP2, RASSF1, GALNT1, WNK3, GATA4, ERCC2, LTB4R, CYP27B1, REXO5, VEGFA, WWOX, NDUFS8, GRIN2B, SOX2, PPP3R2, GGT1, DIS3L, HRG, BMPR1A, RARA, PRKACA, DCTN3, AAMP, LRRTM1, MAP3K11, NKAP, AIRE, ABCB9, TRPM2, IL9, SPON2, MET, EIF4A3, JOSD1, SULT1E1, TLR9, PCK1, NUDT7, MRPL16, LSM5, EIF4EBP1, UROD, PPP1R9A, MAPT, HECTD4, BGN, TOR1AIP2, PIK3R1, TRIM25, CALB1, ZDHHC9, EPRS1, PA2G4, HBB, TCF7, BAIAP2, CHAT, NUP62, CETP, MTREX, LRAT, BRD4, CSNK2B, GAS6, FPR2, F2, NPFFR2, KLK2, UBA52, SKP1, CSTF1, NFIL3, KAT8, EXOC8, PSME1, PSMB1, DGAT1, NOTCH3, XPC, GATA6, SLC22A8, CYP46A1, CTSV, CBR4, SEC31B, CRK, ZNF24, ANAPC10, F2RL1, BMP6, CILK1, CTCF, CCL21, GART, KLK5, LYPD2, NOTCH1, TSPAN5, PIK3C3, NSMCE3, COL4A4, FGG, PAX9, LILRB2, HRAS, BUD13, NDUFC1, KCNJ6, BLM, OSGIN1, LDLRAD4, CCR1, MYL6B, TRPC4, KISS1, TAB1, ICAM1, LTA4H, BMP4, ADORA2A, RPL5, GABRA5, FYN, HTT, BRCA1, ADAMTS9, LIN7A, WNT9B, GUCY1B1, EPS8L3, SIX1, ATP6V1H, RAD51C, CSF1R, SLC44A4, RBM8A, BRAF, CCL16, PIGG, AZU1, INS, TAB3, CDK4, ORC6, CCNB1, COL4A6, RPS6KB1, NQO1, RBL1, UBC, SGK1, NLRP10, NES, SLBP, POLR2G, ZNF30, GCNT2, OTOR, CFHR5, ADAM15, PALB2, FPR1, TUBA1A, LAMA3, PDGFC, RFC4, LTB, PDGFA, GJA5, CYP2E1, B4GAT1, MYO18A, FURIN, PGM3, TRAF6, RAPSN, PTEN, CALR, MAP2K7, LEPR, CD19, BBS1, CDKN1A, MTDH, MMP14, SLC25A4, HAP1, SNX25, BARD1, NDUFA3, BAG4, RIPK3, FBXL2, CAPN2, TLR2, FSTL3, DVL2

Column: DataSheet_1.xlsx-Supplementary_file_1-Unnamed_72
Caption: R-packages limma (28) and clusterProfiler (29) respectively. The gene set libraries for GSEA ( **Supplementary File 1**)  Gene set library for GSEA  Click here for additional data file
Genes (665): SLC8A3, HAMP, PDGFRB, TBK1, NR1H3, FBP1, CD47, MAPK9, ATP5PD, FTO, UQCRHL, MGST3, ERO1A, HHLA2, ARF3, ALCAM, DAB2IP, FLT4, SALL1, BLOC1S3, SOX2, TWIST1, FOS, GABRR1, NPM1, EFEMP1, CD3E, MCM6, H3C10, CCL24, BMP1, RAB6A, AP2A1, PDGFB, SFN, TIPARP, SRP14, SEC62, NDUFS7, PRKAG1, CEPT1, PSME3, TPR, PKD1, KL, PSMB3, ANAPC10, URI1, RBM22, DCUN1D3, ATG4A, PPIP5K2, PELI2, GADD45GIP1, CEBPG, LITAF, NCBP1, WASHC1, IL23R, LMAN2L, ENPP1, CLN3, PGAM2, PRPF19, MYDGF, TGFA, PAX6, PKD2, INS, LYPD3, ZC3H12A, ARHGEF9, MRPL15, CFHR5, TRIM68, GRB2, COX6C, TRPM2, TBC1D3E, TOPORS, NOTCH2, SIRT1, KCNJ9, NEDD4, IL6, EDN3, TMEM100, PHETA2, CDKN1A, ATP6V0A4, CDCA7, RAB4A, RANBP9, ALOX15, ENY2, SLC26A4, ZNF473, KDM6B, FSHR, RARG, DDR1, GLRA1, RPS19, HEATR3, MRPS24, PRKCE, ZSWIM7, KAT2A, OLFML2B, AP2M1, CYB5R3, PRKD2, KCNB1, TMEM203, BRAT1, FBXL5, TOX2, MAP3K10, MKI67, UCN2, ERBB2, PLD4, TTBK1, HTR6, NDC1, TAX1BP3, SLC7A11, HRG, PTGER4, FUT6, FBXO5, SPRR1A, CXCL2, CCR6, HDAC6, FPR1, PCBP2, MEF2A, PRKDC, EDN1, RPS20, JAK3, RPL35, ARHGDIA, COL2A1, TLR2, GPNMB, POLR2K, FXR1, GRM3, RHOH, PIP5K1B, ATP6V1A, MYOZ2, PSEN1, LYPD8, KRT16, DUSP4, TWF1, MCM7, MCCC1, PMAIP1, ATG4D, NUP43, ADM, PDK2, CENPF, SMC2, FLCN, FRG1, AXIN2, RPF2, IFIH1, MRPL40, RPL7, OGT, STAT1, ACTR3B, CCR5, PIK3AP1, ACSM6, MSMO1, CACNG4, PRB3, UBE4B, HCST, SUMO2, KCNJ12, SDF2, CTNNB1, TBC1D3K, BTG2, SULT1B1, DHX16, CASP12, MT3, CAMK4, PSMF1, KSR1, KRT15, RAC1, PJVK, GPRASP3, IGSF3, PSMB2, PRKACA, EME2, GP6, ELK4, IKBKG, RPL6, SP3, F2RL2, KCNQ1, MGAT2, CUEDC2, STMN1, SIRT4, SLC4A2, GTF2H5, LAT, GNGT2, SLC24A1, EXOC4, RASGRF2, PTP4A1, ATOX1, STAC3, MYLK, STAT3, PYCR1, ITGB4, MRAS, DLX1, CACNG8, CERT1, ALKBH3, NCK1, WNT7A, RIMS1, RAPGEF2, FGFR4, UROD, ANXA3, ZNF639, LYN, DVL1, GNG12, COPB2, GRID2, MED20, IL9R, SOCS4, FABP6, CYLD, IRS2, SOX8, ING4, VCP, ARHGAP21, HSPH1, BARD1, PSMB4, TESPA1, SCN5A, ITPR3, PDGFC, POLD1, CD40, SNRNP70, MMP16, GNB2, OR2A4, CASP8, CRIPTO3, PLAT, GP1BA, OR10R2, PIKFYVE, FARS2, RABGAP1, PLCG1, FARSB, EIF2AK2, FURIN, HOXB7, FYN, FOXC2, TMSB4X, PLCG2, BEND3, ENPP7, IL10RB, PIK3R1, OR10H2, DDX19B, DCN, OXTR, ARRB2, GRM7, GPAT4, GPSM1, MT-CO2, POLR2D, SLC17A8, MS4A2, PCDHA7, NTRK1, GAS6, CLCA2, PIK3CA, DVL3, H2AB1, F11R, AREG, IPO5, GSTT1, KCNK7, CNMD, PAPOLG, TRADD, TRIM5, NDUFB3, CAMSAP2, POM121L2, PSMA1, TOMM5, UBC, NFKBIA, NDUFC1, NOTCH4, TAOK2, NDUFS4, RPL30, GATA3, WIPI1, SLC7A1, BCO2, MEF2C, B4GALT3, NME6, ADGRL4, CLTC, GALR1, AGO2, SLC22A7, TET3, GSK3B, E2F5, SLC44A5, CIITA, CIT, MBD1, MAP2K7, CCR7, CRHR1, FLOT2, SYK, NDUFA2, POLK, IDE, BHLHE41, DDX3X, CKS2, EPM2AIP1, SHANK1, SUPT3H, CFHR2, NPTN, TESC, ENO1, RAC2, HSD11B2, IL26, EIF2AK3, ALOX12, CBL, FLT1, PAX1, LSM4, CUL5, GATA6, ZFHX3, BBS4, DCTN2, FXYD1, BMP7, CDK4, SLC27A5, WNT9B, SCARB1, TMEM88, FCER1G, ANAPC11, DUSP1, SPI1, RPL32, PCSK5, CEBPB, VEGFC, CTSS, CHRND, SIRT2, ZDHHC23, DDI2, CAMK1G, KLK1, AMZ1, NR4A1, NFATC4, FMR1, WNT2B, LRRC7, POLR2F, LBP, FXYD5, GDF6, ANXA2, DAZ3, BHLHE40, NCOA1, CACNG1, RNF138, ZXDA, COX7B, NCOR1, KCNK9, SMG5, SERPINB2, SENP6, HDAC1, SERPINB6, ATP6V1B1, TAB3, POLA2, RIPK1, CAMK2A, COL4A1, SCN1A, ELP4, EEA1, LY96, EMP2, CYP51A1, SPRED1, SOX9, GIPC1, MDM2, PSME2, TAF5, PCF11, SLC22A2, KIF13A, DHRS11, EVI5L, POLR2H, ZNF28, MBP, RMP64, CLDN16, INPP5K, PSMB5, PI4KA, TCF7, IRF3, PTPRD, PSMB6, PAFAH1B1, TRAPPC5, RFC5, SMC1B, CFHR1, CSF2RA, GDNF, PTPN21, VPS4B, APC2, SERPINA1, AZU1, KCNJ5, CALCA, TNFRSF1A, ARF4, CACNG7, PRKACB, MECOM, FASLG, GNL3L, ARPC1A, BAIAP2, NLK, STC2, LILRB1, GABRA4, CACUL1, NPPC, ARIH2, WAS, EPHA10, CX3CL1, MICU1, BMP2, PLPP3, PIP5K1C, TNIP2, COL6A2, MAPK1, NUP62, BIRC5, CXCR5, IRF9, CTSB, LATS2, ZMAT2, RBL2, TUBGCP3, NOS3, PPP1R9B, PIN1, TLR5, TNFRSF21, PHOX2B, GEMIN7, DDO, CCL26, ICAM1, IFNG, CARD16, XPC, PLA2G10, BCL2, RHOQ, MEDAG, ORC5, SPRED2, FOLR1, KAT14, JAK1, GRIN2A, TRIM37, CD36, NOTCH1, INSRR, KLK4, SHH, PLG, SET, PROC, GRM8, LRRC15, TRAF4, CYB5R1, WNT9A, KCNC2, ITGAL, CDCA2, CFHR4, GNG13, FNTA, SNX5, GRB7, MRPL17, SEMA7A, PTPRE, ATP6V1C2, NDEL1, LDLRAD4, AP3B2, ZNHIT1, MMP2, HEATR5A, GOLGA2, POP5, NUMA1, DAP, MGST2, TRPC5, GNG11, UBB, DENND1A, NR2E3, FSTL3, PLA2G1B, TAB2, OR5V1, HELLS, CTSF, RNF217, UBQLN1, CGA, CCL4, VPS26A, LDB1, IRF7, OR4C3, NME2, PSMB7, BBS2, STING1, FGF2, ANO3, CREB5, PRKD1, VAMP8, ELOC, CAMK1, LAMC3, RORA, TIMP1, ITK, RPS6KA1, BRCA1, IL12A, ERCC3, RTN4RL2, PTPN12, STRBP, ATP5MC2, RPS6KA3, VEGFA, PTCH1, SLU7, POM121C, PLSCR1, TP63, PCK2, SKP1, RAPGEF6, NODAL, CATSPER2, MAPK3, GRIN2B, OSMR, KBTBD7, PIP5K1A, NKX3-1, ADRB2, UBA52, ARG1, SKAP2, INPP5B, RHO, ACACA, ZNF358, RASGRP4, BMF, HACE1, VAV3, FOXA1, PPAT, ATF5, NUB1, TACR1, MYBPC1, CCL3, PID1, IRGM, PPP2CB, CRLF3, SERPINC1, ATP2B3, CLDN10, IGF1R, BRSK2, PTDSS1
